Paper: PMC11848935
Source: Rummagene, which extracts columns of genes from supplementary tables. Genes are given as human symbols even where the study used another organism, and not in the table's order.

Column: SC-016-D5SC00316D-s005.pdf-60-Atom
Genes (15): C6 C4A C2 POLR3H TBL1XR1 PLAC8 C5 CDK5RAP1 CD82 CNOT11 POLR3G POLR3E MIEN1 C3 NUCLEOLIN

Column: SC-016-D5SC00316D-s005.pdf-61-C3
Genes (12): MIEN1 POLR3E CDK5RAP1 C3 CD82 POLR3F CNOT11 C2 C6 PLAC8 NUCLEOLIN C5

Column: SC-016-D5SC00316D-s005.pdf-61-C4
Genes (13): TBL1XR1 C6 MIEN1 CD82 C3 POLR3H NUCLEOLIN C2 C5 CDK5RAP1 CNOT11 C4A POLR3F

Column: SC-016-D5SC00316D-s005.pdf-62-Atom_2
Genes (9): C6 C5 C3 CKLF C7 C2 C9 PLAC8 NUCLEOLIN

Column: SC-016-D5SC00316D-s005.pdf-62-Atom_3
Genes (9): C3 BBS9 CKLF POLR3G C4A C6 C7 C5 C12orf57

Column: SC-016-D5SC00316D-s005.pdf-63-Unnamed_1
Genes (12): CD82 C2 BBS9 POLR3G C3 PLAC8 CKLF C7 C5 C6 C4A NUCLEOLIN
